Gene lists read by software from the paper's tables and supplementary files (Rummagene). Names were converted to human gene symbols, whatever the organism studied; row order is not kept.

Genes (9): ACE2 DHRSX GTPBP6 P2RY8 PLCXD1 SHOX SPRY3 VAMP7 ZBED1
Column: 42003_2024_5805_MOESM4_ESM.xls-Supplementary_Data_5-Unnamed_1

Genes (26): AKAP17A AKIRIN1 CASP8 CCM2 CD86 CHRNA10 CLEC7A E4F1 EPB41 FCGR2A GFOD2 GNA12 GUCD1 HLA-DQB1 MAP2K3 MYL9 PLEKHB2 PPM1A SHARPIN SLA SNAP23 TM7SF2 TSC22D1 TSC22D3 UBL7 VWF
Column: 42003_2024_5805_MOESM4_ESM.xls-Supplementary_Data_6-Unnamed_11

Paper: PMC10876565
